Source: Rummagene, which extracts columns of genes from supplementary tables. Genes are given as human symbols even where the study used another organism, and not in the table's order.

Genes (7): RPS15, RPS16, RPS17, RPS18, RPS19, RPS20, RPS21
Column: egastro-4-4-s003.pdf-1-Unnamed_0

Paper: PMC13775629
